Paper: PMC8699769
Gene lists read by software from the paper's tables and supplementary files (Rummagene). Names were converted to human gene symbols, whatever the organism studied; row order is not kept.

Column: cells-10-03268.nxml--Uniprot
Caption: 18 proteins, 15 of which were differentially expressed during at least one time point (**Table 5**)  Proteins involved in the common mechanism of action between time points for the infarct core region and their log ratios at each time pointTNFARAF1P53JUNIGF1RTHBKPCA9SLC9A1MAPK03MAPK01MTORTSC2MMP14RPS6KA3PTNP11RPS6KA2RPS6KA1BAD
Genes (10): AKT3, BTK, CASP8, DVL2, FOS, GPX1, HMMR, KLKB1, NFKB1, SLC6A4

Column: cells-10-03268.nxml--Entry_Name
Genes (13): BAD, IGF1R, JUN, MMP14, MTOR, RAF1, RPS6KA1, RPS6KA2, RPS6KA3, SLC9A1, TNF, TP53, TSC2
